Paper: PMC10519225
Source: Rummagene, which extracts columns of genes from supplementary tables. Genes are given as human symbols even where the study used another organism, and not in the table's order.

Column: ccid-16-2597.nxml--Symbol
Caption: at position 14,064,987 was strongly linked to 882 SNPs (Supplementary Table 1, P<1E-05). In **Table 2**  The Genomic Locations on SNP in AA Disease (p<1E-07)LINC02006APCSRP19EGFLAMLDLRAD3NOTCH-4NonLOC102467216HLA-DQA1
Genes (5): SRP19, EGFLAM, HLA-DQA1, APC, LDLRAD3
